Paper: PMC6675872
Gene lists read by software from the paper's tables and supplementary files (Rummagene). Names were converted to human gene symbols, whatever the organism studied; row order is not kept.

Column: ENEURO.0112-19.2019.nxml--Gene
Caption: dilutions. Efficiencies ranged from 100–110%. PCR primer sequences and product sizes are shown in **Table 1**  Primer pairs used for qPCR analysisVPGluA1GluA2GluA3GluA4GAPDHCytochrome C-1Cyclophilin
Genes (5): GRIA3, GRIA2, GRIA1, GRIA4, GAPDH
